Gene lists read by software from the paper's tables and supplementary files (Rummagene). Names were converted to human gene symbols, whatever the organism studied; row order is not kept.

Genes (14): IL17A, IL9, IL6, IL10, IL5, IL13, CCL5, CCL4, CCL2, CCL3, IL2, CXCL1, CCL11, IL3
Column: 12974_2021_Article_2221.nxml--Cytokines_chemokines
Caption: significantly affected on day 3 p.i. compared with those measured on day 0 (Table **1**)  Cytokine and chemokine levels in the brain of mice infected with Zika virusDay 0IL-1αIL-1βIL-2IL-3IL-5IL-6IL-9IL-10IL-12p40IL-12p70IL-13IL-17AG-CSFIFN-γTNF-αCCL2CCL3CCL4CCL5CCL11CXCL1

Paper: PMC8369691
